Paper: PMC9302020
Gene lists read by software from the paper's tables and supplementary files (Rummagene). Names were converted to human gene symbols, whatever the organism studied; row order is not kept.

Column: v1.xml-TABLE_2-Gene_identifier
Genes (11): CACNA1D, CLC, CYSLTR2, FRRS1, HRH4, IL33R, IL5RA, PIK3R6, SLC29A1, TTC7B, ZSCAN29

Column: v1.xml-TABLE_3-Gene_identifier
Genes (7): CLC, FRRS1, HRH4, IL33R, IL5RA, SIGLEC8, SLC29A1
